Paper: PMC3807557
Source: Rummagene, which extracts columns of genes from supplementary tables. Genes are given as human symbols even where the study used another organism, and not in the table's order.

Column: humu0034-1049-sd2.xlsx-Data-Target_gene
Genes (916): SLC6A6, SPTLC3, SOCS5, CELSR2, PIK3C2A, ZNF664, UBE3B, INS, IL27, GOSR2, MPC2, RNF39, GNA12, ITPR2, KIAA0319, CXCL2, ACYP1, ZBTB4, DTWD1, CNNM2, RBBP5, IL2RA, PPP1R14C, CDK6, SYN2, CNPY2, CYP2C18, TMC7, LIN7C, MRPS18C, DAG1, DLG4, USP37, SLC14A1, BPTF, COL4A4, DPY19L3, NALCN, RNASE9, HOXB5, FAM177B, EVI5, GTF2H1, CLCN6, GAB2, ENTREP3, PRICKLE2, CEP85L, RAB11B, TMEM129, MTMR3, CENPU, BET1L, CD226, KLKB1, DLD, POLR3H, HCN3, VPS26A, TMEM151B, TMEM106B, RORA, MAP3K3, GFOD2, STX17, ALMS1, PSORS1C1, ZNF655, IL13, ITGAM, RANBP10, NCAN, PLS1, LIME1, FRK, TNS1, THUMPD2, CSRNP3, TEF, LIMK2, MS4A6A, B3GNT2, TRIM65, PHAX, HAPLN4, RCC2, MAF1, MCPH1, POGLUT3, RFT1, KRTAP4-6, MOBP, WARS2, PPP6R3, PLEKHM1, NECTIN2, B3GALNT2, ZNF483, GSTCD, KANSL1, POLR1H, PARP11, TAOK1, SLC45A2, GIGYF1, MKRN2, EFNA5, C1orf159, XYLB, METTL1, SGCG, ATG16L1, PPID, ZNF276, TP73, RFPL1, SLC7A6, GATAD2B, ZNF280B, EXTL2, ARRDC4, LRRC58, SLC17A4, SLC4A1AP, RASGEF1A, HLA-E, INA, SLC12A5, KRT24, EPM2AIP1, FAM110D, SETD6, MPV17L2, NABP2, PNPO, ATAT1, SULT1A1, HLA-A, KCNJ11, RNPEPL1, IL23R, TSLP, AHNAK2, TRIM26, COLQ, APOL1, SIRPA, PPP1R9A, ABRAXAS1, HCAR2, C1QTNF7, ATXN1L, IGF1, CCDC88B, ADIPOQ, MLH3, CTH, USP35, SETDB2, DISC1, NAT8, RAB40C, RASL11B, TRIM4, FMO1, MAP4, SUCLG2, VPS13C, CD68, NOAZFP, FAT3, PNPLA3, PCSK1, DENND1B, CIAO3, LPL, HOXB9, GGA1, CALCOCO1, DMRT2, AHRR, PHRF1, SLC30A8, TAF1C, TAF4B, SLC15A5, SUPT3H, PAFAH1B2, ZNF175, PRKAR2B, TSC22D1, HUNK, F7, CXCL11, SCGN, RCL1, FAIM2, ETS1, ZC2HC1C, SUZ12, HMGXB3, SRD5A3, POFUT4, RIDA, SEMA4F, FLG2, NCAPH2, HCN1, PLAG1, CXCL9, PDGFC, KIF1B, CFHR3, SNX17, COQ10A, POU2AF2, NT5C2, NHEJ1, ARPIN-AP3S2, CDCA7L, ACHE, MPHOSPH9, BAK1, PARP8, RPS10-NUDT3, IDI2, STAT2, SCN4A, ZNF763, ENTPD6, ATCAY, PLCD4, DVL3, SFR1, ZNF649, LRRN2, CHRNA5, CADM3, POLR1D, PPM1G, VPS41, ZNF678, ATXN3, COG5, INTS7, FZD9, DRD2, GNL1, ZNRF3, AKAP5, IGF2BP1, ENTR1, CD79B, KCTD2, ACOX1, LCT, ZNF365, ZNF320, TFAP2B, CEP250, SCN5A, INPP5B, KLHDC8B, KCTD7, SLIT2, ZNF155, DOK6, IRF4, CNNM3, DOT1L, EXOG, FBLN1, HYCC1, C2CD4A, PGAP3, GSDMA, SEC24C, DNAAF9, ALG10B, TOB2, RMI2, PSMD3, PKLR, CYB561D2, CRACR2A, HMGA2, MYSM1, ELOVL2, KIF11, C1orf115, CD58, TECRL, ZNF248, NKX3-1, PLA2G15, ATG13, ZPBP2, ACADS, IKZF3, MMAB, SYNE2, ZC3H7B, TMEM175, PBLD, FURIN, FEN1, HOXD9, FADS1, NUP160, CALR, FGF7, ECE2, PITX1, LY6G5C, TRIM48, SYK, CEP63, GPANK1, NT5DC3, PKNOX1, STOM, EPHA3, CYP2C9, NRIP1, FOXA2, ZNF805, RPTN, UBE2Z, KCNH5, TMCO1, FN3KRP, NPR3, ERAP1, FAM219B, WDR72, SOHLH2, AGPAT3, PYGB, UBE2L3, RPS6KL1, PIGQ, SYNPO2L, VKORC1, FBXL20, BCL2L11, SPATA2, ABHD12, RFTN2, ZNF782, ECHDC1, IKZF1, SPATA33, SALL1, RNF114, TSC1, SLC41A1, PPP1R11, ABHD8, BAP1, TRIM14, GALNT3, TNRC6B, ATM, ST7L, FNDC4, KIF3A, ABCB5, GGCX, NFKBIL1, ZFP90, SREBF1, TRAF3, CD44, SMPD3, UNC119B, PKD2, ANKRD23, RERE, CLIC4, CAMK2B, TRMT5, TGFB2, CNKSR3, PKDCC, FOXN2, PPM1K, CD164, PTCH1, KCNE3, ASAP1, VAX1, ZPR1, SLBP, C3orf62, ABL2, FOXL2NB, AAK1, GFRA3, BBC3, PAQR4, AGPAT1, PPARD, ERCC4, PDHB, CCDC169-SOHLH2, ILRUN, CST9, PLPP5, HLA-DQB2, BACE1, TNFSF15, RASSF1, VSTM4, RNLS, SLC1A2, TRIP6, CCDC92, CADM2, CAPSL, NUTM2G, ZNF507, FBP2, STAR, CREB3L1, ARHGEF38, TCN2, PARP10, CARF, MCM6, STX1B, CACNA2D2, PDK1, CMPK1, CSGALNACT2, C6orf47, SACS, CBX5, CREBRF, SLC22A5, C12orf43, AFF1, NEDD4, ZCCHC14, DOK5, RTEL1, ACE, EIF2B2, WNT2, MAN2A2, TENT5A, HNF1A, CASP7, SLC19A2, CCL2, FLACC1, HAPLN1, DTL, PNPT1, NOTCH2, RRH, H4C13, CD276, ZNF513, TMED10, HTR4, NUMB, MDM4, STAT6, NEK4, CCDC170, GATC, MANBA, ICOSLG, MS4A2, STK33, MYNN, ASTN2, MTOR, NAA38, CYBC1, IRX4, TBXT, FDX2, SPINDOC, CRNN, KY, HOXB2, LRIT3, KMT5A, SLC25A27, GRIN2A, CWC25, NCAM2, ZNF746, RNF146, TBX2, ADAMTS18, FUT2, TEX12, CD69, IVD, SBNO1, SPPL2C, EFCAB14, NUCKS1, FAM8A1, SLC11A2, HSPB7, HCAR3, ACD, ARFRP1, SYS1, PRR3, AP3S2, OAS3, LRRFIP2, NDFIP1, DIPK2A, GPR65, SVOPL, NEK9, IPO9, CDK12, UBTF, NIPAL4, SMARCAD1, PTPN2, HHIPL1, ELP5, FANCA, RYBP, AARS2, ZC3H4, HOXC13, ANKRD52, LMNB1, GLS2, PFKFB4, LRP4, GIT2, NRBF2, SMC4, N4BP2L2, LNX2, TCF19, RSL1D1, PHF21A, SLC8A3, ZNF785, TMEM39A, EEF1AKMT3, CYB561D1, ZHX3, ETFDH, CSF3, ARNT, ABHD16A, KIF21B, CXCL10, CRHR1, FAM135A, PAPPA2, CH25H, CDKN2B, NUDT3, CYP2C8, PPIL6, FLVCR2, ZKSCAN3, NINL, DDTL, CYRIA, HPS5, TANC1, ABCB11, KIFBP, SCG2, TNFSF11, UGT3A1, THAP2, HPS1, KRTAP4-8, IRF8, RAPH1, WIPF3, ACP7, DDR1, TBL2, ZMYND10, MTHFD2L, PEAK3, CYP20A1, PKNOX2, MARCHF10, PLN, SSH1, PPARGC1B, SETD1A, THAP6, SNCA, ZBTB46, PDLIM5, USP40, SELL, GOLGA3, FERRY3, TRIP11, MUCL3, TRIM66, SACM1L, SDK2, CPS1, SLC4A7, IL1A, ITPRIP, SLC15A2, GATM, STRADA, PPP1R3B, SLC9A4, ZBTB24, AIRIM, CTSB, CHRNB4, GP6, SPRYD4, WDR36, EPHA10, PRRG4, TLK1, SRP19, MEAF6, PDXDC1, DYNC2I1, IPMK, GCDH, PRMT6, HLA-DPB1, IREB2, ZKSCAN5, LDAH, FAAP24, ASCC1, SRP72, EOMES, EFS, PLXNA4, NDST2, SEC14L1, IFT54, TRAF1, ATP8A1, BDNF, CCR1, LRRFIP1, PPIF, TBC1D30, SFTA2, CAPN10, LCORL, HMGCR, MCF2L, TRIM10, TOMM40, BRI3, SLC22A2, SLC12A2, APOA5, SCFD2, SIRT3, MED1, FFAR4, C9orf72, TTC33, PCLO, ANGPTL6, SLC17A2, CD300LF, ICAM1, PKN2, CYP4B1, CLEC2D, CDK2AP1, ERAP2, LEPR, WBP1L, LSMEM2, SYPL2, ACVR2B, ATP2A1, CRP, STARD13, TNFSF12, MSMO1, TRA2B, IRF5, ARHGAP27, APOC3, SLC34A1, TRANK1, BUD13, FASTKD2, ATP8B1, ZFAND3, TUFM, WNT2B, TM6SF2, CBX1, ZNF169, ITPA, BCAP29, USP31, NOX4, BLTP3A, KCNE4, CALCRL, METRN, PSCA, RNF44, SNRPF, TSFM, LRRC18, N4BP1, HROB, ZNF202, OXER1, MACO1, ICA1L, BAG4, SPOCK2, LIG3, SAV1, TULP4, INHBC, SMC6, CFB, TFRC, GLT8D1, EFNA1, AS3MT, ZNF490, CBS, SLC26A1, COQ5, CACFD1, NPPA, SHFL, TAB2, CAMSAP2, MTRFR, CNTNAP4, NCR3LG1, BRWD1, CXCR2, NELFE, CCDC47, KIAA0040, IL6R, MLXIPL, CISD1, PGP, FAM110C, TTBK2, FOXL2, KRTAP4-7, ABI2, TPCN2, BACH2, CHRNA3, UTP25, TYW3, ADARB1, PAX8, STN1, ALPK3, MPDU1, PLEKHA8, MLST8, SLC6A20, SMIM21, HERC2, ZBTB1, CTF1, IFNK, PTPRK, OTUD3, TUSC3, NIN, WDCP, DNAJC21, TBX5, CRCP, SULT1A2, MTHFR, SEMA6A, WFS1, ZSCAN23, LY6K, MTNR1B, ZIC2, CD244, VWA5A, IL18R1, RPS6KB1, APC, GRIP2, LMOD1, DNAJC27, SEMA3G, ZDHHC23, OS9, PECAM1, TAL2, CACNB2, VAMP8, P2RY1, MAU2, GSPT1, STXBP5, BACH1, CERS2, TNFRSF14, MACIR, LPAR3, IL18, ZNF510, TET2, DSTYK, CCDC167, UBXN4, MRAS, DDHD2, MTF1, TRIM59, GPCPD1, SNX8, MEF2D, FGB, PIP4K2B, CD46, IL33R, SORT1, WDSUB1, KCNMA1, MARCHF6, CEP120, KLK3, RFX6, GINS1, ZNF93, RETNLB, REEP5, DCLK1, BORCS7, CPEB4, SCMH1, FANCI, PHF5A, PSMA5, TNFRSF13B, MGAT4A, SLC12A4, RIT1, KIAA0825, RAB29, HPGDS, CLN8, SUGP1, KDM3B, RET, ADGRG6, ZNF652, ZNF346, CHMP5, ANGPTL7, SLC30A7, GPAM, KCTD15, QNG1, ESR2, TSBP1, PLCB3, ACOT13, USP1, BHLHE40, MAPT, GPR183, SYNRG, NRDE2, SPP1, ASB16, CAPZA1, TDRD6, TMA7, CTC1, GEN1, FAM53C, REST, IP6K3, JMJD4, HNRNPK, TMEM50A, GJA5, MAP1LC3B, MED24, ASZ1, NDRG4, TCHH, DAGLA, IRF6, PDE8B, SLC2A2, IL18RAP, BICRA, GLYATL3, SLC26A2

Column: humu0034-1049-sd2.xlsx-Sheet1-Target_gene
Genes (8): HSPB7, VPS26A, CRP, INS, NDFIP1, TMEM50A, FN3KRP, LEPR

Column: humu0034-1049.nxml--miRNA_regulome_element
Genes (6): DCLK1, VPS26A, INS, SLC45A2, ZNF169, SALL1
